Paper: PMC3073564
Gene lists read by software from the paper's tables and supplementary files (Rummagene). Names were converted to human gene symbols, whatever the organism studied; row order is not kept.

Column: v1.xml-Table_1-Gene
Genes (14): GBE1 KRT71 FGF5 TYRP1 PKLR ASIP PKD1 CEP290 MYBPC2 MC1R MLPH HEXB CRX TYR

Column: v1.xml-Table_2-Gene
Genes (7): GM2A HEXB LPL MAN2B1 GNPTAB GRHPR F9

Column: v1.xml-Table_2-Gene_1
Genes (6): IDUA NPC1 CYP27B1 ARSB SHH GUSB
